Paper: PMC13682983
Source: Rummagene, which extracts columns of genes from supplementary tables. Genes are given as human symbols even where the study used another organism, and not in the table's order.

Column: Datasheet1.pdf-6-Gene
Genes (18): EFHD2 FPR2 CXCL5 DOT1L FTH1 CDC42 CCL20 FPR1 CD82 NIBAN2 FMN1 FGR CDC42SE1 FPGS FOSL2 GAPDH ETS2 ECE1

Column: Datasheet1.pdf-7-Gene
Genes (18): HK2 IRAK3 HMGA1 IL4R GK IRAK2 LHFPL2 GNAI2 KDM6B MAP4K4 MAPK13 HIPK2 ITGA5 MBOAT7 HIF1A LAPTM5 LPCAT1 MARCO

Column: Datasheet1.pdf-8-Gene
Genes (19): S100A11 SBNO2 NOD2 NRIP3 PKM MYD88 PIK3R5 NAMPT RNF19B PTPN12 PHC2 NEK6 PTPN1 PGK1 MMP19 SEMA4B MXD1 PLAUR RAB8B

Column: Datasheet1.pdf-9-Gene
Genes (19): SLC7A5 STAT3 SIGLEC10 SPP1 SEPTIN9 SERPINB1 SLC11A1 STX4 SERPINA1 SERPINB8 SMIM3 SLA SLC16A10 SOD2 SLC16A3 SLC6A6 SESN2 TLR2 SLC43A2

Column: Datasheet1.pdf-11-Gene
Genes (19): CD9 COL12A1 CTSK CALCRL DLC1 CFI DCLK1 CD34 CAV1 CFL2 CYGB CLIC2 CYBRD1 CHRDL1 DAAM1 CTSO CDKN1C CXCL14 CRIM1

Column: Datasheet1.pdf-12-Gene
Genes (19): ISLR FHL1 ITM2A DNAJB4 FOS FILIP1L GEM ID4 DPT HEG1 FAM107A FOXC1 FEZ1 IGFBP6 FKBP9 GXYLT2 EFNB2 EPB41L2 ECM2

Column: Datasheet1.pdf-13-Gene
Genes (19): PLS3 OGN LTBP1 JUN OLFML3 OMD NTRK2 KCTD9 LIMA1 PAM NEGR1 NDN KLF2 PID1 NTN4 PCYOX1 OSBPL1A OAT PI16

Column: Datasheet1.pdf-14-Gene
Genes (19): TMEM176A SH3D19 SLIT2 PPP2CB RCN2 TPM1 SGCB SUN1 PLSCR4 TOB1 SFRP1 TIMP3 RAMP2 SLIT3 SFRP4 LDAF1 TNFSF10 SCARA5 SPTBN1

Column: Datasheet1.pdf-15-Gene
Genes (6): TWSG1 UACA VIT TSHZ2 VGLL3 WEE1
